Source: Rummagene, which extracts columns of genes from supplementary tables. Genes are given as human symbols even where the study used another organism, and not in the table's order.

Genes (246): SEPTIN11, PDLIM5, RAC1, MYO1E, DIAPH1, ANXA1, GAPVD1, RPRD1B, CCDC47, KIF15, CCNB1, FLNB, SPECC1L, GDI2, SPCS2, GRK6, MYOF, SEC23A, TAGLN2, RASAL2, DYNC1LI1, PPP2R1B, NUP85, ARL1, SMPD4, COPB1, BUD31, TPX2, VPS11, PDIA3, KCNAB2, ERLIN2, MAPRE1, SEPTIN9, EMC1, INF2, KIF23, SPTAN1, PARVB, VPS35, EPB41L2, SRPRA, CDK2AP1, AHCTF1, ANXA5, EIF3H, AP3D1, SNX6, FERMT2, COPB2, DDOST, HSPA8, PLK1, DYNC1LI2, UBAP2L, DYNLL1, ARHGAP1, FNBP4, ZNF800, TMED2, AFG2B, ZMYND8, DHX37, NUP98, ALG5, COPG2, RPRD2, NUP160, TECR, DYNLT1, KIF20B, UBR4, LRRC47, ANLN, FKBP11, CAP1, CLTC, RAB1A, TUBB3, INTS14, TUBA1C, RAE1, CSNK2A2, TUBB4B, PSMC4, PRC1, NUDC, TUBG1, RDX, NUMA1, MYO1C, EZR, TUBB, BIRC5, PPAT, TUBA1A, SPCS3, SNX2, BUB3, CAPZB, TCP1, ACTR3, MAP1S, NDC1, VCL, GNB1, VAT1, AP3M1, RAI14, PSMD14, MTOR, STK10, FLNA, SEC22B, DYNC1H1, RIF1, IQGAP2, NCKAP1, LGTN, SEH1L, H2AZ1, DCAF13, BZW2, AP1B1, VPS16, EPHA2, SEPTIN7, ILK, KIF22, DNAJC13, MSN, KIF20A, TLN1, CORO1C, NUP37, TPR, BCL7C, PABPC4, CAPZA1, RRBP1, PSMD3, THOC6, STT3B, CCT3, NUP133, ATAD1, ARPC2, HSP90AA1, SEPTIN6, ACTL6A, CYB5R1, RANGAP1, RAB31, SEC13, CETN2, PGD, SRM, STAU1, PDCD6IP, LRPAP1, RAB7A, CTSB, SSR3, GSN, TKT, INCENP, PDXDC1, AP2B1, ANXA2, RPN2, PIGU, CDCA8, ESYT1, ACTN1, SCYL2, TUBB6, KIF11, ATP1A1, KIF2C, ABCD3, ACTR2, KIFC1, MAP4, AP2M1, TM9SF2, TSLIG3B, NUP107, NT5DC2, WDR45, ARF6, HSD17B12, MAP1B, SBNO1, DBN1, PTP4A1, SUN2, PFN1, ANXA11, TTLL12, RPS12, TFRC, IQGAP1, SPTBN1, PSMD11, PRPS2, ABHD12, HPX, MYL6, GAPDHS, MYL12A, STT3A, CANX, AURKA, MYH9, ARHGAP17, PAICS, DNM1L, SEC61A1, PSMD6, ARHGEF2, AP2A1, CKAP5, DOCK5, SRC, EHD1, SSR4, NOMO1, SCD, RAB14, PPIB, LRRC59, VAPA, RPN1, CSNK2B, ACTR1A, MAD1L1, TUBB2B, CLASP1, PDCD6, TRIP10, SEC31A, PHF14, ATIC, CFL1, EHD4, RAB8A
Column: pone.0077051.s011.xls-Sheet1-Table_S1_List_of_C_elegans_orthologs_to_the_corresponding_CHO_cell_candidates
Caption: candidates, 18.1% (n=58/320) were associated with human disease (labeled with an asterisk in the **Table S1**)  This table includes the embryonic lethality data from the C. elegans orthologs of the mammalian candidate genes identified in (Bonner et al., 2011). Section one includes the 146 C. elegans genes assayed for embryonic lethality. Section two includes 34 genes not assayed because they have been previously characterized in the literature. Section three includes 66 genes not assayed because they were not in the feeding RNAi library. (XLS)  Click here for additional data file

Paper: PMC3794981
